Source: Rummagene, which extracts columns of genes from supplementary tables. Genes are given as human symbols even where the study used another organism, and not in the table's order.

Genes (120): MAMDC4, MT1A, CYP2D6, KLKB1, HRCT1, CCDC24, ELL, BRF2, QTRT1, VMO1, ARFGAP1, SLC25A25, PLEKHH3, ASIC3, B4GALNT4, GNRH1, BRICD5, SMC2, CTU1, ZNF624, SLC52A3, LUC7L, KMT5C, PLA2G4B, PNP, DLL4, XRCC3, KCNE4, CHTF18, RNF122, INAFM1, MT1M, KLHL17, CYS1, TTLL3, ARHGAP33, TSNARE1, PRSS53, HYPK, RTEL1, NICOL1, NRARP, PER3, ATF3, LAT, CLK1, DHX34, AGAP6, MKNK2, PRMT2IP, ATXN7L2, CCDC78, TNFRSF6B, HES4, ADAMTS13, IER5L, HOOK2, MXD3, BCL3, RNASE1, NR4A1, TRAF4, CDK10, COLQ, MFAP4, RAPGEF5, APBB3, ADAM8, GSDMB, DDIT3, IRAK3, GADD45B, PDE4B, TNFRSF10B, SNX2, HSPA1B, ENKD1, CPPED1, MAP2K3, JDP2, RBKS, C3AR1, CSF1, UCN, EBPL, HSPA5, NTN4, KDM6B, TNFAIP3, PDHB, CDRT4, AGAP5, RERGL, SCARF1, ALS2CL, SERPINH1, PER1, NR1D2, TRAF1, NUMBL, ZNF284, MYO18A, CARMIL1, EGFL8, AMT, CALM2, DNHD1, CAPN15, RAB3A, METRNL, RETREG1, NR4A3, GPD1L, PLK3, CDK3, DNAJB1, NPIPB5, OGFR, GNLY, QSOX2
Column: pbio.3001986.s037.xlsx-S15_Table-name
Caption: day-night genes were also among the high-confidence seasonal gene sets (Simpson index = 0.27; **S15 Table**)  Overlap between day-night and seasonal high-confidence gene sets.For each gene, the number of tissues in which it is up-regulated in day and/or night as well in specific seasons is provided.(XLSX)  Click here for additional data file

Genes (50): TM4SF1, CNDP1, CD34, GABRG2, TGM2, ITGAX, FOLH1, GABRB2, ENPP2, ERMN, MOBP, GABRA1, APOLD1, AQP4, OLR1, RYR3, GAD2, CCL3L3, PLP1, SLC1A2, CCL3, SLC4A4, ADGRV1, ABCB1, STMN2, IFI27, GJA1, TF, BMPR1B, CLDN11, CAVIN2, VIP, CCL4, ETNPPL, ADGRF5, OPALIN, SYNPR, GAD1, RGS1, MSR1, RELN, SLCO1C1, UGT8, SYT1, GJB6, CNR1, CD74, GPR183, ABCG2, RGS5
Column: pbio.3001986.s039.xlsx-S17_Table-Gene_Symbol
Caption: a variety of brain cell types [59]: astrocytes, neurons, oligodendrocytes, microglia, and endothelial cells (**S17 Table**)  Cell type–specific markers.List of genes serving as cell type–specific markers in the human brain from McKenzie and colleagues [59].(XLSX)  Click here for additional data file

Genes (91): C3AR1, PLAUR, CLOCK, VWF, MKNK2, LPIN1, F2RL3, MUTYH, DLL4, FAS, MT-ND5, RHOB, LTF, PER1, NDUFS1, FGFR2, ATF3, CACNB1, RORC, TRAF1, NR4A1, KLKB1, LAT, THRB, HDC, ETFDH, CDK3, ASNS, PSMC1, DDIT3, LIF, CDK10, F13A1, ASIC3, RHBDF2, CD274, MMP17, HSPG2, RNASE1, TNFAIP3, GPER1, GNRH1, LCAT, CAT, XRCC3, TNFRSF10B, NR1D2, RNF112, ERAP2, HBEGF, RPS6KA2, PLK3, PNP, MT1A, DBP, CATSPER2, IL4R, CRY1, MT-ND6, MT-ND4L, S1PR3, KHK, CA13, SDHB, NR1D1, PRSS53, SERPINE1, GCH1, THRA, APH1B, SQSTM1, SLC29A3, CYP2D6, PC, CDKN1A, BTC, MIF, CPT1A, MAP2K3, HSPA5, MT-CO1, ACAT1, COL11A2, MMP14, TNFRSF4, MT-CO2, NUAK1, CLK1, PDE4B, BMP2, CSF1
Column: pbio.3001986.s040.xlsx-S18_Table-name; pbio.3001986.s042.xlsx-S20_Table-name
Caption: We found that 91 (20%) of these genes are targeted by 1,077 drugs (see **S18**)  Interactions between high-confidence day-night genes and drugs.List of drug-target day-night gene pairs. The number of tissues in which the day-night gene is up-regulated during the day and/or night is provided.(XLSX)  Click here for additional data file

Genes (307): STN1, CALR, CAPN10, CLK2, RNASE1, ABCC10, EEF2K, FLT1, HSPA8, NPY1R, NRG2, HINT1, AMD1, PLK3, STK36, GNMT, HPRT1, GPR35, GNRH1, CRABP2, EHMT1, MAP3K12, PDE4A, PREX2, PAPLN, PSPH, DEPTOR, MPST, PNP, CHST3, ACKR3, HSP90AB1, PIK3CB, OPLAH, DNMT3A, POR, KCND1, XIAP, LAMA5, PPA2, AKT2, RAD52, TSC2, MT1F, FAP, HIF1A, CD52, ACP1, PPAT, C3AR1, NFKB2, NDUFB6, CHURC1, TPSD1, FN1, TAPBP, GEM, NR4A1, PDIA2, PRRC2A, SLC19A1, NME2, HSPA4, TGFA, PRKACB, GH1, GJA4, CACNB4, PLA2G6, BAD, CLU, PRKD2, ACACB, SLC2A3, CLCN2, DFFB, ATP1B3, CRTC2, HSPB2, CLK3, ALOX5, SRGN, PGF, ARRB2, HSPB1, ME3, PSMB5, GGT1, HSPD1, FGR, SLC22A5, CSNK1E, STAT5A, DPP9, ALB, CLK1, MYH7, CTH, MYL2, NCOR2, DDIT3, ATF3, COL6A1, NDUFS4, PSMA6, TGM2, LMNA, CYBB, TCF7L2, CIC, NDUFV2, PMS2, TNFSF13, ADH1B, CYP2D6, TLR2, JUND, TDP1, PTBP1, CDK10, DLG5, TRAF1, PIM3, LAMA4, UNC13D, TRPV1, MKNK2, DOT1L, NDUFA6, ODC1, PLTP, ASIC3, POLR2A, SCN4B, GPT, RARA, FBXL17, DDR1, COL4A1, ALPL, MAPK6, DAGLA, MSH2, POLI, RTN4, TRPC1, DLL4, MAP2K3, MYH14, MADCAM1, SUMO1, NPPA, SOCS1, BCR, HDAC9, MTR, AGT, C5, COXFA4, FOS, CDK3, ITGB2, STK11, HLA-DQA1, ICAM1, NR1D2, CYP51A1, STAT3, HLA-DRB5, PDE1A, TNFRSF10B, PSMB6, COL6A2, EPOR, RARB, SCARB1, HSPA5, FKBP4, PEAR1, EDN1, HYAL2, MDM4, COL1A2, BRD4, LDLR, ALDH1L1, ERRFI1, RFK, JUNB, RBX1, XBP1, FGFRL1, ACTB, REG1A, NDUFA2, AKR1A1, APP, EGFR, PRSS1, BGLAP, XPO1, MAPK7, YEATS4, PSMB3, F10, GNB3, PDE4B, SORCS2, TUBB6, P3H3, FOLR2, MGLL, CPT1B, PRSS3, SGSH, PRSS2, NDUFB3, TPCN1, PPA1, P2RY11, HDAC7, PIP5K1C, XRCC3, L3MBTL1, STK17A, NOS3, ARID1A, NDUFB2, PPP3CB, LAT, HDAC10, S100A4, FES, POLD1, A2M, NOTCH1, ADAMTS1, PSMD14, HLA-DQB1, RGS2, PRPS1, RACGAP1, PIK3C2B, SDF4, PLA2G2A, MYL7, NQO2, HYOU1, MAPKAPK2, ADM, EIF4E, MAP3K20, TTR, TAF1, LIG1, PLCG1, CSF1, SCNN1D, FCGR3A, CTSC, PTGS2, RPSA, AGER, PER1, NDUFAF4, MC1R, PAK4, NUCB1, KLKB1, PLK1, IL11RA, PTPN4, CA12, PPARD, PRSS53, MAPK12, NPEPL1, THPO, NDUFAF2, COMT, KAT2A, SEMA3C, TNK2, TNFAIP3, CKM, S1PR1, MYH7B, NCF4, NDUFB9, NTRK2, EPHA2, BCHE, NDUFC1, CD200, NFKBIA, PSMA1, PSMA2, STMN1, THBD, TLE3, MT1A, SLC7A5, MT2A, TUBB2B, HSPA1A, CD83, GAK
Column: pbio.3001986.s043.xlsx-S21_Table-name; pbio.3001986.s045.xlsx-S23_Table-name
Caption: 307 high-confidence seasonal genes (18%) were present in DGI targeted by 2,632 drugs (see **S21**)  Interactions between high-confidence seasonal genes and drugs.List of drug-target seasonal gene pairs. The number of tissues in which the seasonal gene is up- or down-regulated in each season is provided.(XLSX)  Click here for additional data file

Genes (16): NR1D2, RORA, CLOCK, CIART, CRY1, PER3, RORB, NPAS2, PER2, NR1D1, PER1, TIMELESS, BMAL1, DBP, CRY2, RORC
Column: pbio.3001986.s028.xlsx-S6_Table-Gene_Symbol; pbio.3001986.s047.xlsx-3A-name
Caption: the molecular core clock and are the main regulators of the circadian rhythm [21–23] (**S6 Table**)  List of core clock genes.(XLSX)  Click here for additional data file

Genes (12): DBP, CRY2, BMAL1, PER1, RORC, CIART, PER2, NR1D1, CRY1, PER3, NPAS2, NR1D2
Column: pbio.3001986.s047.xlsx-3C-name
Caption: Supporting Information files. All the data underlying each figure can be found in the **S1 Data**  Raw data used to generate each figure panel.(XLSX)  Click here for additional data file

Genes (13): PER2, BMAL1, CLOCK, PER3, CIART, CRY2, NPAS2, NR1D1, RORC, DBP, CRY1, TIMELESS, NR1D2
Column: pbio.3001986.s047.xlsx-3C-name_1
Caption: Supporting Information files. All the data underlying each figure can be found in the **S1 Data**  Raw data used to generate each figure panel.(XLSX)  Click here for additional data file

Genes (5): UCN, POMC, GNRH1, ADM, GH1
Column: pbio.3001986.s047.xlsx-5D-name
Caption: Supporting Information files. All the data underlying each figure can be found in the **S1 Data**  Raw data used to generate each figure panel.(XLSX)  Click here for additional data file

Genes (5): TSHB, POMC, GH1, FSHB, LHB
Column: pbio.3001986.s047.xlsx-S17-Unnamed_0
Caption: Supporting Information files. All the data underlying each figure can be found in the **S1 Data**  Raw data used to generate each figure panel.(XLSX)  Click here for additional data file

Genes (39): GHRH, CRH, AVP, VIP, LEP, TAC3, UCN2, ADM, NPPB, OXT, PPY, GH1, NPY, POMC, CCK, PROK2, ADCYAP1, RLN2, PENK, GNRH1, UCN, PDYN, GAL, SST, CALCA, IGF2, NMB, NMU, GCG, SCT, GRP, GHRL, NTS, PTHLH, NPFF, TAC1, NPPC, CARTPT, HAMP
Column: pbio.3001986.s047.xlsx-S18-name; pbio.3001986.s047.xlsx-S19B-hormone
Caption: Supporting Information files. All the data underlying each figure can be found in the **S1 Data**  Raw data used to generate each figure panel.(XLSX)  Click here for additional data file

Genes (253): DNAH11, MSI2, DIAPH3, MLLT10, RASD1, ARHGAP1, PRDM15, SMG6, EXD3, NEGR1, DENND1A, PREPL, DRD3, FAM222B, ITPR3, MFSD1, RBM4B, SEMA3F, TRPS1, NKAIN2, QSOX2, ANKFN1, GBF1, ZBTB16, HCK, MEIS1, ATP1B2, CNIH2, GRB10, STX4, ATP2B2, DEDD2, FOXP2, NXPH1, EFCAB8, LRRTM4, SNX29, CNTN4, AGAP1, GLIS3, FNBP4, KLF7, IL1RAPL1, PCDH9, MED12L, EXOC4, FES, KSR2, BCL2, KCNQ5, RBM6, DCC, VWA8, LINGO1, PPM1L, MECP2, CAMKMT, NRG1, MAP2, MAN1A2, ARHGAP15, KAZN, FIBCD1, NOL4, RAB6A, PUM1, CBX1, PML, TGFBI, EP300, EIF4G3, MNT, PDE2A, MYO1H, SLC44A2, GMCL1, SGSM2, SOX5, BANK1, SLC39A8, ASXL3, FBXL17, RHBDL3, PACRG, PDE1C, CUX1, HAPSTR1, PLCH1, USP7, NAGA, ALKBH3, R3HDM2, BICC1, B3GAT1, ASB7, PRKRIP1, NAB2, PAX5, EYA4, PITPNC1, RBFOX1, MEIS2, PHF2, SALL1, MED9, ZMYND8, TMCO4, METTL16, ARID2, NMT1, UBE2E2, MEF2C, IP6K2, UNC5D, BRSK2, MARCHF7, MGAT5B, RGS7BP, PDE4B, MMRN1, DGKG, SAMD5, HS6ST3, PCDH1, LMOD1, SHISA6, ATP8A1, BLTP3A, MED27, SERPINC1, ORAI2, ZCCHC7, MYO16, OLFM4, CNNM2, STAU1, AP2B1, SEC11C, ZBTB37, FURIN, TRPC7, RGS16, HECW2, MDGA1, DDI2, TMEM219, NCEH1, CRIM1, FBXL13, SKAP1, CPNE8, LIN28B, RNASEL, SLC35B4, RTN4RL1, SYT14, GRM5, NRXN1, TEX29, PCSK2, POC5, KLHDC8B, FAM185A, KCNT2, CNTN5, CHCHD3, HDAC4, EFNA5, CALN1, PCYOX1, VRK2, KDM4B, GNAO1, BCAP29, BEGAIN, TTC28, ST18, MTA3, MSRB3, ZNF784, CNKSR2, PAFAH1B1, MPPED2, BTBD9, CADM2, TFEC, ADCY5, TMEM108, SOAT1, PABPC1L, ADARB1, PAM, TNRC6B, USP34, IGF2BP1, ANAPC4, TANC2, PDE10A, NPAS3, SACK1B, TCF12, DLG2, ATXN7L2, PC, PIK3C2A, MTRF1L, WDR90, DAB1, ANP32E, APOE, TCF4, PLCL1, MLF2, RASGRF2, FAM193A, PHACTR1, SKOR2, ARHGAP10, ESYT3, ZCCHC2, MACROD2, SEMA6D, SDK1, ERC2, CSMD3, SCN8A, RREB1, GRIA1, RNF10, FTO, AK5, PTPRD, DGKI, UBR5, RABGAP1L, MAP2K1, ZMIZ2, CA10, CSMD1, CCDC148, GNG7, KDM3B, PRPF3, ROBO2, PCCB, GPC6, RBM19, ASCC3, RERE, RGL1, IFT54, MADD, RC3H2
Column: pbio.3001986.s032.xlsx-S10_Table-Name
Caption: risk of insomnia or to be associated with other sleep traits in humans [30] (**S10 Table**)  Genes associated with sleep traits.List of 254 protein-coding genes expressed in GTEx and that were previously reported to increase the risk of insomnia or to be associated with other sleep traits in humans.(XLSX)  Click here for additional data file

Genes (73): NPPC, FSHB, NMU, TAC3, SST, HAMP, GH1, UCN, CGB1, RLN1, OXT, GAL, CGB2, POMC, CGB3, PTH, LHB, NPW, PPY, INSL5, NTS, CRH, PTHLH, CALCA, ADM, PDYN, GAST, TSHB, NPPB, CGB7, HCRT, IAPP, PRLH, GRP, GHRL, TAC4, ADCYAP1, NMB, GHRH, UTS2, CCK, TRH, UCN2, MLN, TAC1, GCG, RLN3, RLN2, GNRH1, PENK, PYY, AVP, GALP, INSL4, NPB, CARTPT, NPFF, IGF2, INS, CGB5, IGF1, NPY, GIP, CGA, SCT, LEP, PMCH, VIP, CGB8, CALCB, PROK2, UCN3, UTS2B
Column: pbio.3001986.s038.xlsx-S16_Table-Gene_Symbol
Caption: a list of 73 genes with hormone-encoding capability based on Mirabeau and colleagues [45] (**S16 Table**)  List of human hormone genes.List of 62 genes with hormone-encoding capability based on Mirabeau and colleagues [45].(XLSX)  Click here for additional data file

Paper: PMC9934459
